Source: Rummagene, which extracts columns of genes from supplementary tables. Genes are given as human symbols even where the study used another organism, and not in the table's order.

Genes (36): AURKB, BIRC5, BUB1, BUB1B, BUB3, CENPC, CENPE, CENPF, CENPH, CENPI, CENPK, CENPM, CENPT, CENPW, CENPX, CKAP5, DSN1, KIF18A, KIF2C, KNL1, KNTC1, MAD1L1, MAD2L1, NDC80, NSL1, NUF2, PLK1, PMF1, SGO1, SKA1, SKA2, SKA3, SPDL1, TTK, ZNF207, ZWILCH
Column: supp_gad.349319.121_Supplementary_Table2.xlsx-Summary-Gene; supp_gad.349319.121_Supplementary_Table2.xlsx-CRISPR-SURF-Gene; supp_gad.349319.121_Supplementary_Table2.xlsx-TiVex-Gene
Caption: Supplemental Material

Genes (35): AURKB, BIRC5, BUB1, BUB1B, BUB3, CENPC, CENPE, CENPF, CENPH, CENPK, CENPM, CENPT, CENPW, CENPX, CKAP5, DSN1, KIF18A, KIF2C, KNL1, KNTC1, MAD1L1, MAD2L1, NDC80, NSL1, NUF2, PLK1, PMF1, SGO1, SKA1, SKA2, SKA3, SPDL1, TTK, ZNF207, ZWILCH
Column: supp_gad.349319.121_Supplementary_Table2.xlsx-ProTiler-Gene
Caption: Supplemental Material

Genes (48): APC, AURKB, BIRC5, BUB1, BUB1B, BUB3, CENPC, CENPE, CENPF, CENPH, CENPI, CENPK, CENPM, CENPS, CENPT, CENPW, CENPX, CKAP5, CLASP1, CLASP2, CLIP1, DSN1, KIF18A, KIF2A, KIF2C, KNL1, KNTC1, MAD1L1, MAD2L1, MAPRE1, MAPRE2, MAPRE3, MIS12, NDC80, NSL1, NUF2, PLK1, PMF1, SGO1, SKA1, SKA2, SKA3, SPDL1, TTK, ZNF207, ZW10, ZWILCH, ZWINT
Column: supp_gad.349319.121_Supplementary_Table3.xlsx-Literature_domains-Protein
Caption: Supplemental Material

Genes (47): APC, AURKB, BIRC5, BUB1, BUB1B, BUB3, CENPC, CENPE, CENPF, CENPH, CENPI, CENPK, CENPM, CENPS, CENPT, CENPW, CENPX, CKAP5, CLASP1, CLIP1, DSN1, KIF18A, KIF2A, KIF2C, KNL1, KNTC1, MAD1L1, MAD2L1, MAPRE1, MAPRE2, MAPRE3, MIS12, NDC80, NSL1, NUF2, PLK1, PMF1, SGO1, SKA1, SKA2, SKA3, SPDL1, TTK, ZNF207, ZW10, ZWILCH, ZWINT
Column: supp_gad.349319.121_Supplementary_Table3.xlsx-D2P2-GENE
Caption: Supplemental Material

Genes (45): APC, AURKB, BIRC5, BUB1, BUB1B, BUB3, CENPC, CENPE, CENPF, CENPH, CENPI, CENPK, CENPM, CENPS, CENPT, CENPW, CENPX, CKAP5, CLASP1, CLASP2, CLIP1, DSN1, KIF18A, KIF2A, KIF2C, KNL1, KNTC1, MAD1L1, MAD2L1, MAPRE1, MAPRE2, MAPRE3, MIS12, NDC80, NSL1, NUF2, PLK1, PMF1, SGO1, SKA1, SKA2, TTK, ZW10, ZWILCH, ZWINT
Column: supp_gad.349319.121_Supplementary_Table3.xlsx-Pfam-GENE
Caption: Supplemental Material

Genes (61): APC, AURKB, BIRC5, BUB1, BUB1B, BUB3, CDKN2A, CENPC, CENPE, CENPF, CENPH, CENPI, CENPK, CENPM, CENPS, CENPT, CENPW, CENPX, CKAP5, CLASP1, CLASP2, CLIP1, CREBBP, DSN1, EP300, HEATR1, KIF18A, KIF2A, KIF2C, KNL1, KNTC1, MAD1L1, MAD2L1, MAPRE1, MAPRE2, MAPRE3, MCM2, MIS12, NDC80, NF2, NSL1, NUF2, PLK1, PMF1, POLR1B, POLR1E, POLR2D, POLR2L, PTPN14, SGO1, SKA1, SKA2, SKA3, SPDL1, TAOK1, TP53, TTK, ZNF207, ZW10, ZWILCH, ZWINT
Column: supp_gad.349319.121_Supplementary_Table1.xlsx-Sheet1-GENE; supp_gad.349319.121_Supplementary_Table1.xlsx-Sheet1-Official_Gene_Symbol
Caption: Supplemental Material

Paper: PMC9067404
